Gene lists read by software from the paper's tables and supplementary files (Rummagene). Names were converted to human gene symbols, whatever the organism studied; row order is not kept.

Genes (687): RILPL2, SUV39H1, NPNT, TFIP11, FBXL3, INTS9, EZR, FGB, KRT10, TFAP4, VDAC2, PSMA4, SMYD2, H3C11, LIMS1, PIAS4, LGALS12, CNOT1, PLXNA3, CMTM3, ITGB1BP1, MICAL2, CORO1C, NKAP, ADAMTS1, RYR3, ACTN4, ZNF219, SZT2, PTPRZ1, OR9Q1, ATP1A2, LEP, SELENOP, PPP1R42, IDNK, SLC52A2, JAK2, UCHL5, RAVER2, ATIC, KCNC2, LMAN2L, PNOC, F2RL1, HS3ST3B1, PTGER3, IFI16, ALDOA, CLASP1, SLC35F6, DDX39A, NHERF1, ERRFI1, S100A14, GRIN2C, SLC38A9, GCFC2, H4C11, DARS2, OR5M8, TMEM132D, AXIN1, H3C8, ZBTB20, ZBTB46, CBS, SLC26A11, SNX33, MEGF8, EGF, PPARA, DNAAF5, PSMC1, NGFR, RIPK3, CNTF, LCP2, ZC3H12D, GNG8, PGLYRP2, OR5B17, YES1, RANBP3L, AGER, HCK, MMUT, DYRK2, PSMB7, ACTN2, PTPRC, HSP90AA1, TRAF6, CA7, NLRP6, MCRS1, GCNT4, LRPPRC, LEF1, BRDT, STXBP4, PRDX3, PSMB4, ATP2C1, HBB, RAB10, BCL11B, FLOT1, MEIS1, AQP8, BLK, SURF4, BATF3, GDF6, RAG1, SLC37A3, CACNA1A, PKN1, TWF1, PTN, ANGPT2, HRH4, PLA2G4F, PDCD4, CYP2A7, CHD3, TXNIP, LYN, DEFA1, PINK1, HLA-DQA2, MGST2, ANAPC11, ADRA2A, TMX3, RHBDD2, LPL, MAFF, NOS2, KCNU1, CETN3, FOLR2, PRAMEF22, GSTP1, RALGPS2, INS, SYT4, TGFBR2, TRMT5, PLEKHA1, PPP1R13L, HNF1A, BMP4, B4GALT7, CREB3, SOX17, SPACA3, SYK, SLC25A39, RASGRP3, FGF10, TAS2R13, PALM, INHBB, TYW5, KLHL20, FZD5, A4GALT, RCC2, SUMO1, DVL2, IFIH1, SLC6A9, EHD3, CREBRF, ACTB, SYNJ2BP, FAF1, CKS2, DSP, APTX, UCP1, WNT3A, WT1, ABHD5, RNF19B, RFX2, MCU, ATP6V1A, ZNF706, P2RY1, PPIH, DUSP5, NEK6, CCN1, KPTN, TTBK1, IFNA7, SMG6, WFDC10B, RPL11, EIF2AK3, THBS1, CFI, TNFSF14, PLA2G2D, UBC, PMF1, CARMIL2, AWAT2, FSTL4, PDE6D, B4GALT1, DDX5, ERN1, MAP2K5, SCARA5, CHEK1, EXO1, SMO, ESR1, PPP3CB, FH, NMUR2, GLO1, USP17L8, SLC6A12, GABRG3, SPEN, VIPR1, LMAN1, SLC25A12, NR2C2, PIGA, GNAQ, CACNB3, KCND2, DEFB116, SNX6, CDC23, ARL3, GSK3B, HES5, DLG4, NUMBL, OR6X1, PSMD11, CD248, PRXL2A, ANAPC10, ASGR2, SLC39A10, TXNDC5, BUD13, RAC2, CCL1, HAUS5, AVIL, PCID2, PFDN5, PCDHGA3, SWAP70, SEMA6C, WDR45, GCNT3, RAP1A, LPA, ZNF354A, MAPK11, CSNK2A1, MEP1A, RINT1, CATSPERZ, CHRNA7, NAA16, KATNA1, AXIN2, IFT70A, RPSA, RPL14, LNPEP, TRIM22, PSMA1, GATC, TPM1, TP73, SIK1, ANGPT1, OSTM1, CD7, MRPS24, WNT2B, HP1BP3, YWHAE, CCT8, C15orf62, ANKRD13A, TMEM38B, CHKB, CDT1, RALGPS1, OPRK1, CACNA1G, RABGAP1, STXBP3, PLCG2, LRTM1, GREM1, PDF, ARF1, GJB2, BLOC1S6, ALDH6A1, CCDC78, ZFP91, PLOD1, TNPO3, VSX1, DVL1, S1PR2, IMMP2L, PSMD12, TNFAIP3, INHA, OMG, CYC1, PXK, SLC9A6, LCK, IL17A, SCAI, KDM2B, SYNGAP1, OCA2, DHCR7, STAP1, HSCB, PAXIP1, INO80, WDR55, SNAI2, DEFB129, APOBEC1, ST6GALNAC2, GNG10, MIB1, ERLIN2, JUN, MAPK1, ORAI2, DDX60, RXFP2, TUBB8, RAMP2, MSTO1, NDUFA13, GALNT2, SYPL2, IL17C, PPARGC1A, OAS1, KDR, RANBP2, ERAP1, SLC10A1, ITPK1, KIDINS220, IL24, SNW1, GPHA2, MPP1, APOL2, TFAP2A, ACE2, BCL2, CCL20, TRPM7, GOLGA2, ANAPC15, MSTN, ALOX15, OSBPL3, FGD1, TCHH, RPS24, KATNAL1, DNM1, DDC, DYNC2H1, PIK3C2A, RPL18, COX6B2, TRIB3, VCAM1, STRN, SIRT1, SKI, AKR1C3, CASP9, GGT5, IL18, NCS1, UNC13B, PPP5C, TYK2, FBXO45, SLC39A12, ATP5F1D, STX7, P2RX1, NDE1, GSR, HK1, PRM2, ADA, RRM2, SPR, DCLK1, VPS37B, SHISA9, GSTO1, ASTE1, H3-3B, ETV2, UQCR11, GPHRA, MTMR6, PHB2, COP1, HPX, SRD5A2, CASP4, PTPN2, PSEN1, TYRO3, RADIL, MYO3B, FGFR1, RARB, C2CD5, OGN, NDEL1, MPLKIP, ITGAL, MED24, EXOSC3, ERCC8, PEX3, TBX21, MECP2, ARHGEF15, PCNA, DRD1, IGFBP2, SFXN2, SBSPON, ATP6V1G2, OR52E1, PI4K2A, SLC5A6, CASR, MAFA, OPRL1, BRCA1, KRTAP5-9, UBB, TNIP2, PDGFRB, LPIN3, SLC52A3, ANXA3, TLR2, PEMT, IGSF5, OR8K1, FLCN, CSDE1, TUBGCP5, EIF1AX, DOCK7, CARMIL1, FXYD4, FGF7, AFG3L2, RNF138, CHMP4B, NPPC, TRIM4, ADORA1, DAB2IP, IRF8, FKBP1A, CLEC4D, TRMT1L, JAK3, SNX15, NTSR1, ATP1A1, NLRP3, PLCB1, USP7, WNT7A, STAT5B, MYLK2, VAMP2, CHD8, RRAGA, MYD88, SLC27A1, PIK3CD, IL6, BACH1, RUFY3, GLA, ORC2, CHMP1A, BECN2, SRPK3, SPRY2, DEFB103A, MCM4, ITCH, PIWIL1, ATP1B2, AMN, HINT1, KIF2B, ATP6V0C, PNMA1, CPEB1, HEXB, MYO1C, FRS2, ARHGAP9, RAP1B, EDN1, LRP1, MAP3K7, ASIC4, STRA6, LRRC8A, TGFA, SEMA3F, S100B, WNT5A, RASD2, CENPE, ARRB1, BMP2, RAB11FIP5, MALT1, MTOR, ADAMTS5, SMARCD3, OR1L4, CACNB4, TLK2, KIF3C, LRRC19, SCRN3, GRM7, HNF1B, NTN4, RPS27A, SLC25A3, EIF4B, MMP3, SMAD3, OXTR, CLSTN1, ITPA, INA, LRRK2, CDK7, ATF4, ATP1B3, PRKAR2A, MT3, HGF, GPR37, KCNJ11, CHD4, COX7A1, PSMA6, FBXO2, TGFBR3, PAX6, RPS6KB1, UBE2O, USP36, AKAP5, CDK2, AMD1, TNIK, CITED1, AGXT, PFKFB1, ZER1, CENPM, EIF4H, OSBP2, CASP2, B3GALT4, EGFR, LURAP1, PLXNB3, PSMC3, ADAMTS12, DEAF1, ZIC1, HDAC9, CXCL9, ACSS2, SMG1, PGM1, PSMB9, AHCYL1, STK25, JCHAIN, PRSS16, PCLO, CLU, DSCAML1, RPS9, STX11, RAB12, STAT6, FBXW8, DGKH, THPO, DUSP6, TP53, PIP4P2, PLEKHH2, PRKAR1A, GABPB1, FLRT3, SIRT2, HDAC5, RBMY1B, AOC3, ARPC3, PEX7, IL17F, CSNK1A1, EHMT2, PDCD6, TAS2R19, PTPA, AGBL2, GPR176, APP, CCL11, INPP5D, EED, TBC1D24, DIRAS3, ATRX, APBA3, EVC, PATZ1, WNT10B, KLRF2, SLC34A3, STAG2, TERF2IP, EDN3, EDAR, TSPAN6, ITSN1, NSMCE4A, KIF20B, F2R, TSPO, TRPM8, SYTL1, RAP2B, SYTL4, FES, RNF185, CAMSAP2, RAD50, UBE2D1, IRF3, RHOC, KLF4, DLC1
Column: pone.0200003.s006.txt--Unnamed_219

Genes (703): PAN3, IL2, GPATCH1, UQCC3, CPN1, CRYAB, SFN, HMGB1, GLS2, GULP1, CD207, PSRC1, TRAPPC9, POLA2, G3BP1, GABRD, IL12A, LGALS9, FAP, GPC6, RAB35, BUB1B, ITGAM, RAPGEF2, POLR2E, C2CD5, RPL15, HLA-F, FOXR1, FOS, FOXN3, PAK4, VDR, RXFP1, POLE, ST6GALNAC2, G3BP2, WASHC1, LEP, ADIPOQ, COX20, BMP6, SLC9A6, HELLS, PPP1R12A, LDLRAP1, NSD1, RCOR2, SSB, LGALS4, TRAPPC10, CLN8, OPN1MW, TYK2, RFC4, CBFB, REST, SEC16A, DLG1, CDKL2, RPL4, ATF7IP, ATP5F1C, MMP28, SLC17A5, TNFRSF4, TMED9, MAPK8IP2, TBX5, MVD, MEP1A, PRDX1, DMAP1, PIGC, SOX17, ZNF888, AZU1, HYAL2, PPEF2, UBE2D3, ATF3, UBE2A, TTYH1, PRKCI, P2RX2, ZC4H2, CUL9, IKBKE, BCL11B, VPS41, DUSP8, TNF, HYAL1, PSMC2, MUL1, MOBP, KLF2, VWC2, NR0B1, BDH2, PIAS2, RGS14, TRPC1, DISP3, TYW5, UNC5A, PPARA, HSPA1B, PRG4, RPL36, ADAMTS6, B3GNT6, SKA1, AQP4, MAP3K6, CDH11, BIRC5, NVL, SMYD2, ATG5, CENPC, PRDX5, UCP2, ZNF273, LIMK1, DLL1, ERBB3, CACNG7, CDC73, LRRTM1, GPR156, BMPR1B, RIPOR2, LHX3, BMP4, RRP9, ATP2A2, BDNF, GNRH1, CTR9, MYO1B, PLK1, CCNT2, ILK, GABARAP, RPS28, CNGA3, SOX11, CAV3, EGFR, NCBP1, OR52W1, CDC34, SRD5A3, BNIP3, SIRT2, GLI1, RBMS2, RBPMS, EPHA4, KCNIP1, HNRNPR, HTR2A, IL12B, ITGAL, MRPL40, ZNF770, NELL2, RPL7A, SLC28A1, RALGPS2, ZDHHC23, GTF2H3, KIF23, KCND1, CHD3, NOB1, KCNC2, MAPK7, CAMK1, ZEB1, TGFB1, ADCYAP1, RPS6KB1, BEND3, POU4F1, HDAC5, ADCY9, DAZL, NDOR1, MRPS16, LST1, WNT10B, BCL2, GCLC, TRAFD1, AR, LYN, PINK1, EFNA3, NPR2, ZNF532, PPARG, ADORA1, PLAT, KIF11, AXL, NR1H3, SAMHD1, SETDB2, FES, OR1L1, NEUROG1, CHL1, MAS1, ZFYVE27, CXCL5, CPLANE2, CCNB2, ATXN7, DSP, SMG6, CCL18, DDX20, SLC38A4, DNM2, SYTL2, SPHK2, GJA4, RAB3GAP1, DPYSL2, CHRNB3, CIMAP2, CHD8, DHX58, GALNT15, PKD1, SOD1, MYO1D, ECT2L, ITM2C, QSOX1, PDE6C, KCNJ11, CACNB4, CELF1, BUD13, DIRAS3, SLAMF6, OPRL1, GSAP, ERBB2, PIP5K1A, CSTF2T, GABRB1, TMPRSS2, IL5, ATP6V1C2, GBA2, PPIL6, RTF1, NR5A2, ZNF136, DOC2A, EIF2AK3, ACAD10, DSCAM, IFT54, TOP2A, SYT9, GPHN, SP1, TTLL9, MAP6, VMA21, BSND, PNPLA6, KCNA2, CSPP1, PFKFB2, ARL9, PRKRA, CD8B, PSMD11, NODAL, MAPK1, TRPV2, OS9, MRPS10, IRX2, KLK8, CEP250, SCYL2, IGLL5, CPNE1, TTLL8, SUV39H1, HOXD9, ARF1, TFAP4, SEMG1, BCAP31, PSMC5, CARD8, KRTAP20-1, CDC16, NKX2-3, DRD2, PKD2, SPAG9, HMGA1, PPP2R5B, PLPP3, ICAM3, H2AJ, TP73, PSMD4, SLC35D1, PLD2, SDHAF2, AGER, ERBB4, NFKBIB, HORMAD1, OR5A2, NUTF2, PROX2, OR2A5, PIGO, IRAK1, BLM, ETNK2, NKX2-5, ARHGEF9, MTO1, RHOA, CARMIL1, WNT4, CARMIL2, CCL19, SPNS2, RPL14, C4A, COX6C, PPP1R8, LBX1, UBE2V2, TMEM237, LSG1, GAPDH, PCYT1B, NCK2, CD55, SLC18A2, ADA, NOTCH1, WNT9B, XDH, TLR9, PTK2, EP300, DCAF8, SPTB, GABRE, MERTK, SUCLA2, HELT, ERC1, NUDC, IFNG, RAB5A, RPL3, CACNG2, KCNA1, BGN, PINX1, TIMP2, CDKN2D, ECT2, OR52N4, RIPK2, UBD, ZW10, ZBTB16, CAMK2A, SORCS2, RBM14, AP2B1, DDX25, AVPR1A, SEC31A, SKP2, MITF, EMP2, AREL1, LHX1, SRC, CD79B, CNIH2, SDCCAG8, IL13, HLTF, RTN1, CRB2, TIMP3, BCHE, DOCK9, NIPAL1, SLC27A1, ZNF821, PIK3AP1, NANP, IFITM3, ZDHHC13, DVL3, HSPA1L, CDH4, SATB2, CHAT, GIGYF2, UBE2C, ACTR3B, SLC35F6, AQP1, PFKFB1, CLIP1, USP18, MSMO1, SEMA3A, RP1, LPGAT1, RARA, SLC36A3, MRPL17, PSMA8, LPAR1, PLEKHM2, PCBP2, LIMS1, RAB33B, M1AP, ORC2, CD74, SREBF2, DNAAF2, CNIH1, GSK3B, MEGF8, GOT2, HLX, ABAT, DIRAS2, WNT3A, IFNK, MBOAT7, NLRP2, YBX1, RGP1, SDC2, ATG13, SLC24A1, TBCC, POLD3, PPOX, FEZF1, LAMP2, SEC23A, EXOC6B, PLN, BLOC1S1, HBP1, CCDC22, DUSP1, RAP2C, IL2RA, APOE, AMBP, NKX3-1, RELN, WBP11, PPFIA4, HLA-DRB4, LCE2B, NR4A3, SYPL2, COQ9, PROX1, SPG11, TECR, FCN3, TRPV4, CD300E, HSD17B14, CASP3, MYH6, LACRT, CUL4A, PSME3, FDX1, CFD, TIAM1, ATP7A, AGTR2, RRAS2, CIB1, AAMP, RGS2, SEC11C, RPS7, EPHA2, GEMIN5, ATP6V0C, ARG2, GGTLC3, NR2F2, PSD2, BAX, GJA5, PIN1, WFDC13, CCDC40, SLC23A1, HOXC4, TNNI3K, SH2B2, ADCY3, TNFRSF10A, TSEN15, TRIM72, LBP, CAMK2G, SDF2L1, LIAS, CCNB1, NPPB, LAMTOR2, MAPK8IP3, RPL10A, SLC24A3, CASK, TCF12, THBS1, DDB1, RIGI, CD40, FKBP1A, EGLN1, NADK, NHERF1, CTSG, SLC20A2, WDR3, ABCA3, DEFB119, CCDC78, SLC7A7, SETMAR, NME5, TUBD1, ST8SIA2, APCS, ACBD4, PTN, SLC13A5, PPBP, FOXN1, MSL1, ANXA2, PLAU, TPR, CYB5R1, FGG, APBB1, DMXL2, MTX1, AUH, SNX21, SEMA4F, VEGFA, ANK2, LOXL1, IFNL1, RACK1, AGT, CDIPT, CDK4, PLA2G6, GAS6, NFKB1, JPH3, TSPO, OR6M1, MCOLN2, CRYBB3, DRD3, RBPJ, VAV1, C1QTNF1, CCND1, RGCC, AXIN1, P2RY11, ITSN1, SCN4A, TNFRSF21, IL1B, ARHGAP30, SMAD3, AQP10, CD28, MMP2, PLCZ1, BMP2, GINS4, EFR3A, AANAT, CDC42BPA, TPT1, KCNJ10, SLC38A7, H4C11, CTDSPL, PCSK9, SSH3, ABCC4, PSMB11, TFB2M, AKT1, AADAT, TFAP2B, TAF4B, GRIN1, PDCD6, SRPK2, MEIS1, EXOC4, TBC1D19, ISL1, METTL17, DNMT1, OR5M3, ATP13A2, CREB3, MIF, ARID5B, CHST2, WFDC10A, GGCX, SPINK9, PF4, ATP6V1C1, ZDHHC17, NUB1, CDH2, BAD, BCL6, UBE2M, RP1L1, RPS3, KRT28, MAP4K4, CSF1R, MYH9, FGD6, KLF4, OR52R1, HTR2B, METRN, LPCAT1, NKX3-2, PGA5, ENG, SLC1A4, HIF1A, PODXL2, PLP2, APBA2, MUC21, PIK3C2B, PKD1L1, LPCAT3, GNAO1, RXRA, CAPN10, PARVB, MPC1, DHCR24, SPAM1, BARHL1, VCP, TUBA1B, ODAD2, MAP3K11, PGLYRP3, PLOD3, PBLD, APC, LRSAM1, NHEJ1, PRKACG, ACACA, RAMP3, GABRG1
Column: pone.0200003.s006.txt--Unnamed_220

Genes (706): NSMF, HSPD1, CASP3, TP53, ANO9, RDH10, SLC9A3, SMAD5, MIEF1, MARK2, ART3, LCP2, TRIM27, HSP90AA1, NAIP, TUBA1B, TWSG1, DYRK1B, TRPC6, IL18, CPLX2, SYS1, NRK, APLN, USP17L2, SLC4A5, TMEM126B, WNT5B, PRKN, SLC18A3, SLC7A6, BTN2A2, CD3G, P2RY1, PIGF, ABCB4, SOX8, RGS2, LLGL1, PYCARD, WASF3, SEMA5A, FGF23, LOX, KCNJ1, SPPL2A, PIK3R4, ERO1A, PPIH, CTDSPL, SLIT3, GCNT1, OR5M11, CTSL, BNC2, TAF9, CER1, SULF1, RNF8, YWHAB, TFCP2L1, LIN7B, DBF4B, CNEP1R1, SLC2A5, UBB, RAD50, KANK1, FBL, ACTN3, CACNA1B, NDC1, WNK1, OPRL1, BEX3, SCRIB, PBX1, STX18, KIT, KPNA1, PDGFC, CYLD, HMGN1, AR, SLC25A13, PTPN5, DYRK3, IL6, PTH, BMPR1A, IFNA8, TGFB1, BNIP3L, NUDT2, GPR22, ZDHHC7, SLC40A1, MEIS1, FAM3C, ABLIM3, MACROD1, MTOR, NFXL1, ENPP2, MZB1, PSMA6, CALHM4, PROP1, MED1, SLC7A2, DDB2, GALNT18, SLC39A8, MR1, LOXL4, ATP6V0A2, RPL41, IGF1, NFATC4, BCL11B, ATP11A, PSMD5, PSMA7, ACVR1C, GLIPR2, WBP4, ARID4B, FLT1, C4BPA, ACAD8, SEC24B, CATSPERD, CELA3A, DDX20, SLC17A8, BMP8A, SUPT3H, RACK1, COA6, RIPK1, APBB2, NLRP3, IFT38, UBR5, FSHB, MOG, FZD5, BCL2, THRAP3, MAP3K2, SMARCD3, UBA52, LDLRAP1, CENPW, TAF9B, SERPINE2, IL22, STXBP1, RPS4X, CD28, OR2L3, LYZ, RDX, CTF1, PPP2R1A, SORT1, GADD45G, SLC5A12, SEC13, RAB5C, EDA2R, GAS6, CACNG3, VPS26A, MRPS14, IL1RAPL1, UBC, PCDHA6, SMARCAL1, SIPA1L1, CUL4A, B4GALT4, LY86, RARB, NPY, P2RX1, CACNB2, PRDX2, SKOR1, RABGEF1, BICDL1, CALCA, PTS, ZNF326, RAMP1, NFAM1, SOX6, USP15, PLCB1, RASD2, GRB2, PSMF1, NF1, TRPV5, ATP8B1, SFR1, TLE2, AGTR2, CHD7, NRF1, STAR, ADAM8, RPS25, ABCA12, FOXO3, DBNL, IRF4, SERPINA12, PPP1R9A, TCF7, PIGS, TBX18, BRAF, MCCC2, GAD2, MRPL42, LRRC46, TNFSF12, BAHCC1, JPH2, ABL2, TBPL1, DDX23, IL4, SOX17, NDUFA12, HTR3A, UBE2B, SYNE1, GRM5, LEP, MRPL15, AP4B1, SOAT2, IFI16, EDN3, SKIL, GCH1, DHX9, MIPEP, IP6K2, OR1G1, SAFB, POMGNT1, TAF11, DLL1, GGA1, NDUFA9, LRRC55, AKT2, RAG2, ARRB1, IL12B, OGDH, ITPKC, HOMER1, RNF139, CXCL12, ALCAM, PKMYT1, FTSJ1, CD86, VSNL1, SRSF1, MAN2A1, YWHAH, ST8SIA4, ZFPM2, RAB3GAP1, KPNB1, CDKN1B, CCDC38, TRAF4, MAD1L1, SERPING1, PRAMEF17, RAB21, RNF19B, STAM, MAGI2, C1QTNF1, RTN4, BTBD18, ABCD1, PARP16, F2RL1, PSMB1, SDHC, HEG1, PIK3CA, PIGB, SNCB, OR10H5, PKP4, PTK2B, NDRG4, NOX4, NPR3, CDK1, PARP11, CRTAM, OFD1, DRD2, CDH8, PSMC3, OR5A1, KCNJ11, PLD4, DYDC2, MICB, GLRA1, OR6K3, SLC26A2, NUDT1, ACER2, DEFB121, HSPA5, SAMTOR, SELP, FGF3, MAD2L1, KRT1, DEFB1, LHX1, GNAZ, SLIT1, ARHGEF33, SFN, PNPLA7, PPP6C, EP300, ERBB3, KLF4, SLC25A16, ARHGAP1, MPC2, PSMD14, MTIF2, LTA, MCL1, KLC3, ZNF175, PSMD6, TECR, PTN, PFKL, USH2A, CXCR4, CDKN1C, PRPF31, AAAS, PPP2R5A, MYO1C, NALCN, HRH1, KCNJ12, SLC9A1, PTP4A3, STAT1, ADM, RPLP2, MAPK14, PARVA, PLA2G4E, GTF2A2, OPRM1, POLR2H, PSMB8, MAF1, CDK5RAP1, GRID2, RPS29, PAK2, VAMP7, GSK3A, SAA1, XAB2, RORA, SERPINB5, CHMP2B, CACNA2D4, RFWD3, SCAF11, CENPO, CCL16, H4C6, HYAL2, KNSTRN, ZNF229, FBXL3, LRRC19, CASC3, DMD, ARL1, SPAST, SERPINA1, TRPC3, ILK, NOL3, RAD51D, GNG12, TBC1D8, OLFM1, XIAP, MSH6, INPP5D, CREBBP, PRMT3, FOXO1, MAST2, SLC30A1, GAS2L1, B2M, DNLZ, SMG1, RPS28, RPS15, ATP2A3, HNRNPA2B1, RTN4RL2, RPL23, SLC22A24, SLC16A7, SOHLH1, SLC25A4, HLA-DMB, ADAM22, PLSCR1, PPP3CA, LAMTOR3, BCL7B, CYP17A1, SPNS2, ATP12A, COL15A1, OR52E2, SH2D2A, MYADM, TTC21B, ASXL1, CTNS, DENND6A, FOXA1, RAB13, SHOX2, PMEL, TENM2, SLC11A2, PARP4, UBOX5, KCNK1, SLC4A9, FCN3, FCER1G, AKR1D1, GMIP, PTPN2, SYT3, COA1, SOD1, CTTN, RAB34, PYGB, SLX4, SLC18A2, RXFP3, CCDC85B, ANXA2, CALM1, GPC1, FLNA, DEFB119, WNT16, TLN1, PDE9A, HPD, GLB1, AP1S2, TULP2, PMP22, ZDHHC21, INPP5K, FER, PDPK1, ONECUT1, PTPN11, FBXL4, OR10G4, KRTAP5-7, MAP3K5, POLR3GL, GNAT3, APP, AURKA, CSRNP3, BRSK2, OGG1, TAB2, CHMP3, PLVAP, EIF2B5, IGF1R, PDLIM3, OSR1, CHMP1A, CD101, SIX1, SOCS1, POSTN, CYP1A1, BLM, RBMS1, GTPBP1, SERPINE1, SLC19A1, ZMPSTE24, RHOC, NPS, ERBB4, KHSRP, XBP1, COG8, SEC24D, GNRH1, ZNF16, NELFA, HCFC1, PIK3AP1, EPAS1, CDC6, C6, LAMC1, ITGA2, GEM, TNFRSF19, DMRT3, SGO1, NHLH2, MID1IP1, RNF25, NUFIP1, ADGRB3, PSMB9, AGER, USP34, LIPT2, LRPAP1, VEGFD, DKK2, MDM2, FN3K, INPP5J, HYDIN, ZFYVE19, HCK, DGCR8, ZNF746, HNMT, SCG5, HERC2, IFNG, TNFRSF10A, HACD2, MTHFD1, CAMK2B, NFATC1, FUT1, TRAF7, MID2, GNL2, UNC13D, CDK5R1, BUD31, SPEF2, GNA13, LIAS, ENPP1, CLIC5, C8A, PODXL, GPR88, HNF1B, RAB44, BMERB1, BMP2, ETNPPL, IFT20, SLC19A3, MFN2, PAGR1, PPP1R9B, SP1, PLAU, HTR2A, LCP1, CEBPB, CNOT6, NDEL1, SLC5A7, DMBT1, PRMT2, DVL2, VPS45, BTC, ACHE, PTCD3, VDAC2, ATP6V1E1, HLA-A, LTBR, ATF4, FGA, CSRP3, BMP2K, MTHFD2L, RAB5A, IL1B, HSPH1, WWTR1, FGF4, CNST, CCND3, PADI2, KIF11, SYNRG, BCL3, MVK, SNRPD1, IQGAP3, FECH, FEZ2, TEK, GDPD2, DNAJC1, KITLG, PTK7, CNIH2, ANK2, SHC1, MESP1, PAFAH1B1, NOS3, SLC51B, EPHA7, MTMR4, CHRD, CTSB, GAS2L3, USP33, ALX1, MRTO4, RUVBL1, RAC2, OPRPN, NCKAP1L, GABPA, CPSF4, FBXO32, PCDHA1, TAAR2, SPPL3, GATA3, EGFR, INSR, ZFP41, MYO5A, ALOX5AP, RPL32, TLR6, MLST8, PRF1, MICAL1, PLPPR4, AJUBA, SLC38A3, NECTIN2, TTC5, RAPGEF6, FLOT1, FSD1, GTSE1, LONP1, KRTAP22-2, PRUNE1, NOD2, COG3, UBE2V2, DAB2IP, IMMP2L, EREG, SRC, BEND3, TRIM67, GJA5, STRN, IFT88
Column: pone.0200003.s006.txt--Unnamed_221

Genes (711): AKT1, RALBP1, TNFRSF4, ZCCHC8, NPPC, PIK3R3, NAIP, RAPGEF4, IRF5, PEX11B, WNK1, DEFB118, CCNF, ORM2, CCL24, DUSP3, CLASP2, XIAP, NEUROG1, FOXA2, ASIC5, OR7D4, GRB10, NEGR1, EPS8L1, CCN1, PIK3CA, ADAD1, RAB11FIP2, NPM2, CTDNEP1, RNF13, PDGFRA, KIF17, LGR6, COL4A6, ST3GAL6, KLK9, BAX, PPAT, SULT1E1, GPSM3, VNN1, ACSL3, OGDH, OVGP1, NLRP3, TRIM9, UBE2Q2, FZD5, DDIT3, CDH4, PSMA5, LIPA, WASF2, STXBP3, SFRP1, TLR9, CLTA, APOH, HEY1, ID1, SHROOM4, ETNPPL, AIFM1, APOA2, RASSF9, ABCB7, BTRC, CSNK2A2, SNAP47, FOXO4, ATP1B2, SLC16A4, SELP, MON2, GDF7, CENPK, RANBP1, ACOD1, RAB29, MUL1, B3GALNT1, CPS1, NVL, CAMK4, PTAFR, IRF1, JAK3, PRKAG2, EFHC2, BCL11B, SST, PON2, NOD1, RBM22, ISYNA1, SPP1, RRAGB, INSM1, GZMA, OR6Y1, SLC13A3, CTBP2, SYNE4, RIPK1, TFAP2E, RTN3, PSMB2, KDM5B, IMPACT, SNX11, ACER1, FAF1, COL8A1, RPS16, RBM15B, FLCN, OGT, ADD1, NXF1, SNTA1, RASGRP1, INPP5E, CARD14, SMYD2, SIRT2, FOXP3, RRM2B, PTPRC, KLK8, WNT3A, DEFB123, DNM1, METTL2B, RPS12, NKAP, ADAMDEC1, NDUFB2, BBS7, SSTR2, HLA-DRB5, GPR183, IQGAP1, GLMN, MCIDAS, WASHC5, RET, LY96, OR8G3, FGF2, DUSP28, OR5K2, FOXP1, SVIL, PCBP1, RMP64, KCNE5, MAOA, IFNE, ARPC3, SART3, HLTF, ITGA1, RPL27, ACLY, PDCD5, MAP1S, ADRB3, TP53INP1, GSX1, HGF, RAD51C, SERPINF1, HAVCR2, PIK3R5, DEPDC5, ZP4, KRT1, HSPA1A, SEMA6D, SCRIB, CASQ2, BBS4, NSUN2, STN1, GPR21, SLC4A8, CLCF1, FOXI1, SUN1, CLN8, SLC31A1, DHFR2, NFE2L2, GPER1, MPL, NMNAT3, ALDOB, FZD9, TRPM5, DCUN1D3, SLC25A30, SLC35D1, KDM2B, SLC2A1, IRS1, GRIN1, TNFAIP3, HEY2, SLC13A2, PSMC4, EMD, MLXIPL, AIRE, ACE2, NAALAD2, FZD7, KCNS3, SPTBN2, ITGA8, DLG3, BCL6B, SSTR5, WNT7A, HSP90AA1, ZFHX3, PLS1, NR2E3, NCR1, WFDC1, HHEX, IFNA16, CTSO, B2M, FBN1, PSMA8, IHO1, SLC26A4, MPZL1, TOP2B, USP44, IDUA, UNC13A, SIRT1, GRIPAP1, PHKA1, ADRB2, SPTSSB, BDKRB1, LAT, VPS13A, VEGFC, GBX2, CBY1, RPL17, ATP11C, URI1, NRP1, PLEKHM2, MYOD1, NDC80, AEN, NRP2, SS18L1, CD9, SAXO6, H4C2, TUBGCP4, MACROH2A1, NEB, HMGA2, RNF138, TBX20, AGT, KRAS, CHCHD1, HTT, UBP1, CEMIP, ERCC4, PSMB1, ANGPT2, EPB41L4A, MBD4, PER2, ECPAS, CNTROB, CD4, NR1H2, PIAS1, UBE2L3, SF3A2, MED12L, OR13C4, SAMD8, RAB22A, ORAI2, C3AR1, RAB10, STK4, CCL28, LDLR, COX6A1, GABRG2, TFPI, FBXO5, SCN1A, PLG, MPC2, ANO1, MYOC, ZNF746, HYAL1, HELLS, ROR1, COA8, VCL, OPN1LW, FASLG, BAG6, CCNG2, ABCA1, HAND1, FAS, B4GALT3, ATP6V0B, SLC12A7, UBE2D3, TAS1R2, MTMR2, PBX1, EIF2B2, EOMES, MTHFR, BMP8B, HSPA1B, ASMT, APH1B, ACSL1, INPP5F, TDRD7, GNAT3, PLA2G6, MRPS30, ERBB4, IL7, TNFRSF10D, LAMP1, CA2, DYRK3, BMPER, VEGFA, SLC9B2, FLNA, HK1, AKAP5, EPHA4, NIM1K, C4BPB, NF2, TOMM20, FTMT, KLHL13, GJB2, MEIS1, SLC8A3, PDIA4, TTL, GLUD1, BRK1, TRPT1, FOXRED1, MID1IP1, PIGH, TLR6, PDHA1, ATP1B1, KRT85, HNF1B, UCP2, OR4D6, CENPM, GABRR1, MDH2, CNTN4, CLIC5, EMC6, KMT2A, KERA, TMEM132A, PKNOX1, RNF8, HAO1, WNT9A, LEF1, ENOX2, SMURF1, CCL11, OXSR1, TRIM28, RPL10, KCNH1, PRKAB2, RRAGD, ARHGEF18, STK3, POMGNT2, GLI3, OTX2, SYK, MAP3K11, HPN, SHMT1, XDH, OR4K17, HAPLN3, ACADL, LRRC4B, APP, EXD1, BAD, RBMY1C, BCL6, AKT2, FGF23, EIF5B, ST8SIA5, PTEN, TRIM32, PAIP2, OR10G7, TPR, TBC1D3C, CSF2RB, CSF3, ZNF703, LILRB1, RB1CC1, SLC43A2, MIA3, SBF1, PSMA7, KCNJ18, ADAMTSL2, RARB, ADRA2A, DYDC2, ABL1, PADI2, SDHC, IGF2, MAPK14, CACNA1A, NOC4L, RASGRF1, VPS18, DNHD1, SOST, GAS6, MAPK3, RYR1, CD244, SLC26A1, HNRNPD, MTNR1B, BANK1, SKIL, PEX3, NBL1, TMEM100, DCX, VTA1, SERPINB3, CACNG8, NOL9, ABCC8, RAB5A, PM20D1, SOX9, LRFN2, RGCC, MSANTD1, UBA7, OR1L4, KLF12, IQCB1, H3C1, ABCA2, IL1B, ARHGEF12, IST1, TGFB2, FGF7, HMGCR, PRMT1, GRM4, RUVBL2, STAT5B, RUNX2, IL2, TNIP2, XRN2, HAP1, EHHADH, PACSIN1, SMARCAD1, TAF5, CDK11A, NUP210, ST6GALNAC6, PSMD13, SPX, THY1, MUC6, EDNRA, SNX10, STIMATE, TBC1D5, RACGAP1, FGF9, OXT, SPAST, LGR4, DNM1L, ARRB2, C1GALT1, SSX4, H2BC12, TDG, MLYCD, GSDMD, NGF, GRIN2A, IFNGR1, JPH4, CYC1, PREB, CDKN2A, SPINK1, SPOUT1, SLC22A2, CLEC4A, FOLR1, CTNS, THOP1, DGKI, DLGAP3, RYK, UROS, ITPR3, RRAS2, ABAT, GDF15, ENO4, PLD1, PLCD3, GFI1, MALT1, TNF, LALBA, PDZD11, GOLGA2, NFKB1, EP300, HOOK3, BBS5, CD2, ACHE, APEX1, MFAP4, SCN7A, HES1, LMNA, APC, GSN, GP6, JADE3, RTL10, PANX1, BMP4, EDNRB, TGFB3, ABCA6, KCNA2, CCL15, OR4F6, DISC1, PINK1, ADCY7, RNF144A, FOXK1, BARHL2, UNC50, FXYD4, XYLT1, BCAP31, SEMA4F, TPM1, PLA2G2A, CHD7, MED18, ST3GAL1, DCSTAMP, IL23R, POLK, ACTN4, RIC8B, CITED1, ATF2, ZBTB16, HES5, NDEL1, CENPF, PBLD, TRADD, PPP2R5A, SPHK1, UBE2A, CYP2A6, DHRS9, CASP7, CSN3, INHA, NDUFA10, BNIP3L, SLCO6A1, RP1L1, PTK6, CYLD, SLC37A2, TRPV4, STIM2, NF1, TRIP6, IL1A, SMARCC1, SOCS6, KIF5B, CAPRIN1, HSPA2, EFNB1, RPS2, AGXT, DSP, PHF6, VPS37C, IKZF4, DNM3, PTPN5, DYNC2H1, MMP12, CALCA, GSS, NDE1, UTS2B, FGFR4, SUFU, SMAD4, DCUN1D4, ZNRF3, PGAP3, CRHBP, PSMB5, DAD1, AVPR1A, SOX2, STAT1, PAXIP1, PGF, MTMR3, SEMA5A, KIF19, LRRC4, MIGA1, RNF114, PAN2, TNFRSF11B, MSN, FGF8, NUTF2, WIPI1, OS9, NCS1, MYH14, CCNI, MYBPC1, HCLS1, DOP1B, TENM1, RFX3, SOX15, GHSR, PSEN1, NR6A1, FES, IL36A, HSD3B1, FOXC2, PRAMEF9, TRAF2, PSMA2, MAPK9, PDGFD, IFNA6, BCL2, HDAC2, UBA52, HCN1, FXYD1, CDK7
Column: pone.0200003.s006.txt--Unnamed_222

Genes (696): VAPB, RPS2, CARD14, KCNC2, TACR1, MPC1, CUL3, CDK5, FGF17, N4BP1, RAC1, FAXDC2, CHMP3, MKRN3, NUP210, COPB1, LYST, PINX1, NEDD9, NRXN1, NAMPT, NDFIP1, STX19, ANGPT1, APOA5, PDGFC, SLC4A3, OPN1MW, AKT1, SLC16A3, IGF1, RAB1A, NPC1, LIAS, PIK3C3, CCL19, KIF19, TXNDC5, ELANE, KLHL10, COL18A1, TMEM38A, ADM, ATM, EGF, FLT1, TNFSF12, ARHGEF18, HTT, PRKAR2A, ARFGAP2, PBX3, RGS4, MAD1L1, CPNE6, CCL4L2, FGFR2, SEMA4D, PUM2, PRR9, CDH8, MYOC, GRIA3, CA7, BMPR1B, BMERB1, DNAH7, ZBTB46, FBXO45, NPTN, CAV3, PPIA, DNAJC5, CAPZA3, TAB2, MYO7A, ERLIN2, PDE9A, TRPM5, WBP2, MYBPC3, SDR16C5, DUSP4, TAF1C, CYGB, CSGALNACT1, GOLGA7, CLEC7A, SHC3, SEZ6, EIF4B, SLC1A2, REEP2, SLX1A, UNC13C, LNPEP, BMX, ARPC5, MTOR, PSME3, EDNRB, GRM4, TNF, B4GALT1, TIMM23, TSPAN2, VEGFB, NDNF, MARVELD3, ARL8A, RGR, SARAF, DHX40, PRKCD, KCNC4, ENO1, UBE2Z, NDUFC2, DEFB124, FZD7, CXCL12, TANC1, CD209, AKAP13, CHP2, PLPP4, MYSM1, HLX, APOB, MS4A1, PYCARD, NOG, AMBP, CCL11, LRRC8E, ACE2, PAF1, AGAP3, RPL15, SCIMP, COL2A1, LIMK2, MMP13, EIF4E3, ZP3, SMTN, SPAST, SLC27A2, MIB1, TGFB3, EDN3, TNNI2, PTGER3, CDK13, PIWIL1, NPNT, GLI3, A1BG, VEGFA, PDHX, GNG11, CCR1, CLCN7, DAG1, MAK16, FASTKD4, MED19, GSAP, RHOA, HRH2, RBM14, H4C1, TBC1D20, CBLN2, UBC, SLC4A10, GNL3, FBXO43, SPINT4, ISL1, NCK1, SHH, SH3BP4, DAP3, CRHR2, MED9, TADA3, SPINK9, RPAIN, PCLO, CHRD, RHOQ, SIRT6, SOX4, MATN2, SCN2A, LYL1, RUNX1, TMEM132B, NOS3, TSPAN15, VIPR1, DRD2, PSMD9, OXTR, BAX, B4GALT2, WNT5A, GSK3A, NDN, PGM1, KCTD4, GAA, UBB, HLA-DRB4, ESAM, LRRK2, GSTP1, SORBS1, GABRB3, SLC34A1, AGXT, PIK3R2, SLIT2, DAB2, KCNK2, PAPSS2, REC8, EP300, PYY, STIM2, SIX3, MTRR, VBP1, ALDH1A2, GNA14, PKD2, CTNNBIP1, VPS29, FAF1, ILK, IRS2, PDLIM5, NHS, WASHC2C, STAT5B, ATP2B2, EIF3D, MED10, SPP1, OR51B4, THBS1, ATP7A, SLC32A1, SPCS2, STIMATE, DOK7, LAMTOR5, POLB, KDM1A, PITRM1, OR5L1, KRT76, SLC40A1, USP49, CST9L, RELT, SPINK13, MYPN, NOTCH1, TSSK2, DLG1, SLC12A5, CHST15, WDR77, HTR3A, RPS27A, TINF2, SLX1B, ADPRHL1, ASTN1, OPA1, AMPH, RAB19, PDCD11, IL15RA, EPB41L2, NAT10, NOTCH4, KDM6A, ZNF711, TWIST1, MEGF8, BASP1, CACNA1D, TMOD1, SKP1, MRC1, RPL10, NEFL, GAL, GOT2, GRM5, TINAG, DDHD2, KLRF2, CPB2, PTBP1, ATP6V1D, DGCR8, RIT1, PSMB10, NEU1, KIF18A, BCAT1, COL5A2, STXBP3, RAB13, CDK1, HYOU1, CEACAM1, STEAP2, SPC25, ARNT, HADHA, AURKB, BRAF, ABLIM2, AKAP5, ENO2, ITGA2, CRTC2, C3, PRG2, AK1, FADD, CLEC5A, PIR, BMP7, HYAL2, JAK2, FUZ, DHX58, SCAI, MICALL1, SLC7A6, UCN, IGFBP5, ATP8A2, SEMA6D, NUP54, SNRPB2, DCLRE1A, MTMR3, EXOSC7, PGAM1, C5, SLC22A8, OR4C3, CMA1, TNIP2, HAX1, TRIB1, VPS11, KIF16B, CDA, MAFG, GUCY2D, LMNB2, MUC20, DNAI1, ADRA2C, POLL, SRSF3, ALOX15B, PLXNB3, RPL37A, FKBP4, SPPL2B, PLCB1, ARID1A, PPP1R8, MRPS24, RIC8A, FGF16, EIF2B4, KDM1B, PSMA8, TERF1, RPGR, ACP3, MEGF10, COL26A1, CCL7, TNFRSF9, PRSS36, FMOD, CDC73, MED1, KLK14, CXCR3, CCND3, ATP1B1, AQP3, RPS6KA2, PTN, UGT2B17, CYB5A, ZFPM1, PPARD, AKR1A1, CCL15, CEP57, POLR2L, TESMIN, PSEN1, NSMAF, FYN, CAPNS1, P2RX5, EIF5AL1, NUP93, PLA2G6, DLG3, KLK8, ANP32B, PLIN5, RPS6KB1, GAS2L1, HCRT, AMN, DOCK6, DDX3X, COTL1, TAF9, RNF180, EXOSC3, ST3GAL6, SOAT1, PSMD11, XRCC5, VAMP7, MTCL1, HIPK3, IL5, BLOC1S3, SYNE4, RAMP3, RPS3, THEM4, CD36, VAMP2, PDE10A, AMPD3, GRIFIN, TCF4, TRPV3, OTUD4, SRSF10, SLC35B3, FBXW7, TRPC6, SERINC1, HSD17B12, ELK1, ZNF207, EEF1B2, CHRNA7, P2RX4, PPP2R5C, GAS6, ADRB2, PTK2B, NDEL1, ZNF217, RRAGB, DYNLL1, DDX23, SCN7A, ALX4, IL17A, BMAL1, FBXO2, MAPKAPK3, ITIH4, DMPK, SNAP25, LAMP3, PET100, SPEM1, UVRAG, F8, STAG2, GSX2, SLC26A1, GALNTL5, CDKN1B, SIRT1, PSMC5, MTAP, AMACR, S100A8, ING2, DCN, STING1, GPR75, CDKN2D, DICER1, UQCR10, VAMP8, VPS39, PLAUR, APOE, FGF4, MLLT11, TIPE2, NPC1L1, PRKN, PTPRK, CCIN, VDR, PRKACG, COX4I1, REST, SATB2, CDH5, LTF, PCBP1, SNAP29, CD226, DNMT1, RASGRP1, PRPF6, GATM, EPHA4, MTDH, FAS, DEK, KCNK6, MRRF, CATSPERG, STUB1, DUSP2, GINS4, CASP3, DNAJC15, KCNIP1, CCBE1, GATA3, A2M, TGFB1, BAD, IL6, RNF34, SLC51B, CNIH2, EPHA2, PTPN6, TSPAN32, IRF7, RPTOR, KAT2A, M6PR, NR6A1, ACVR1, MYH10, TGS1, HOXB9, PADI2, CAMK1, CACNA2D4, NRP1, PTPN11, OR8B3, BTK, ZC3H8, SSR2, GABRB1, CHMP1A, CLTCL1, HBA2, FIS1, TCEA2, IVNS1ABP, SHARPIN, SERPINB4, AK2, GPR171, NTNG2, CD55, GRB2, KLHL17, VTCN1, MAP4K5, KIF20A, DRAXIN, PTCD1, CHCHD5, WNT7A, PSMA5, SERPINI1, GZMH, RPL29, INHBA, LLGL1, ITPKB, H2AC12, TNFRSF11B, OPRM1, NTSR1, RHOT1, ADSS1, CABYR, VSNL1, FXN, SCX, USH2A, UBE3B, SLC7A2, YY1, AGXT2, AGFG2, INTS1, AP1S1, SOCS5, PLCG1, TIMM10, HLA-DPB1, TSKS, ERBB3, SLC6A4, FGD1, SRP9, SOCS7, AKAP12, MAD2L2, MAP3K5, RPH3AL, WDTC1, RGS3, WDR81, SERPINE2, MYDGF, FBXL19, GPER1, PFKM, NISCH, CTSV, NF2, RAB35, PRMT5, CD2AP, NAXE, RFLNB, OR4D11, DOCK2, CPS1, SHANK1, SLC30A9, PACSIN2, NELL1, GNG10, ZSWIM2, AFAP1L2, MKKS, ZGPAT, SIX1, ADORA2B, TRIM24, IRF2, CP, TNFRSF10D, ITGAV, GABRD, CR1, PRCD, CDK6, ATP6V0D1, ATP13A3, ARL6, CXCR1, ATXN10, NFATC2, CCNE1, PNO1, NPC2, TSPY1, VPS52, IP6K2, KCNS2, GABRG1, HOXA10, DNAH1, FBXO6, UBE2E1, NEK2
Column: pone.0200003.s006.txt--Unnamed_223

Paper: PMC6049916 (part 70 of 145)
